Paper: PMC12439215
Gene lists read by software from the paper's tables and supplementary files (Rummagene). Names were converted to human gene symbols, whatever the organism studied; row order is not kept.

Column: AO-64-44337-s3.xlsx-ctDNA_VAF-Supplementary_material_has_been_published_as_submitted_It_has_not_been_copyedited_or_typeset_by_Acta_Oncologica; AO-64-44337-s3.xlsx-ctDNA_mol_per_ml-Time_point; AO-64-44337-s3.xlsx-Tumor_VAF-Assay
Genes (22): ATL1, DNAJC28, OTUD1, GABRA1, CC2D2A, PARP8, CHD3, ZNF408, SLC24A1, HECA, NDN, SMOC1, GHR, MUC16, APH1B, MPP7, PPRC1, SLC5A1, RUNX2, WDR72, GALNT14, TRIML2

Column: AO-64-44337-s3.xlsx-Inflammatory_proteins-Time_point; AO-64-44337-s3.xlsx-Protein_names-Official_Gene_Symbol
Genes (92): TNFRSF9, TNFRSF11B, CCL4, TNFSF11, FGF21, OSM, TGFA, S100A12, CCL3, CD6, CXCL10, TNFSF10, FGF23, CST5, IL4, IL22RA1, FLT3LG, CD244, SULT1A1, IL18R1, TNFSF12, STAMBP, IL17A, CXCL6, HGF, CXCL5, CCL19, IL13, IL20RA, CCL20, IL20, CXCL8, EIF4EBP1, NGF, CCL7, IL24, LIFR, CXCL11, IL10RA, IL10RB, CD5, TSLP, VEGFA, CCL11, CD8A, IL2, IL1A, KITLG, AXIN1, CXCL1, CSF1, PLAU, LIF, IL15RA, MMP10, IL10, CCL23, IL12B, SIRT2, CCL25, DNER, IFNG, CCL13, IL18, SLAMF1, TNF, CDCP1, NRTN, CXCL9, IL5, MMP1, CD40LG, FGF19, GDNF, CASP8, IL7, IL2RB, LTA, CCL2, IL17C, CCL28, TNFSF14, IL6, TGFB1, ARTN, ADA, CCL8, FGF5, CX3CL1, NTF3, IL33, CD274

Column: AO-64-44337-s3.xlsx-Protein_names-Olink_name
Genes (76): CCL28, TNFSF11, IL2RB, TNFRSF9, ARTN, STAMBP, CSF1, TNFRSF11B, CST5, CXCL10, IL12B, IL10RB, CCL2, CXCL5, OSM, CD8A, CXCL8, NTF3, CCL20, CD5, LIFR, SIRT2, TNF, IL17A, IL20RA, ADA, SULT1A1, CCL19, TGFA, AXIN1, CXCL9, IL5, CD6, CD274, CXCL6, DNER, LTA, FGF19, CD244, IL33, NRTN, MMP10, CCL23, CCL25, TNFSF14, S100A12, CCL4, TNFSF10, CCL8, VEGFA, TNFSF12, KITLG, IL18, IFNG, IL2, HGF, TSLP, CX3CL1, GDNF, CD40LG, IL13, SLAMF1, CXCL11, NGF, CCL11, IL17C, CXCL1, IL10, LIF, IL6, IL7, CCL13, CCL3, CCL7, CDCP1, IL4

Column: AO-64-44337-s3.xlsx-Selected_21_proteins-Protein
Genes (21): OSM, CCL13, CXCL11, TNFSF14, CD274, TGFB1, EIF4EBP1, S100A12, HGF, CD40LG, AXIN1, CDCP1, CCL23, IL7, CXCL8, FGF21, SIRT2, MMP1, STAMBP, VEGFA, LIF
